Gene lists read by software from the paper's tables and supplementary files (Rummagene). Names were converted to human gene symbols, whatever the organism studied; row order is not kept.

Genes (18): FFAR1 H2BC9 H2AC12 UMOD TMEM240 SP9 H2AC16 NTN3 SHISA8 H3C7 ERH ITIH2 H4C5 B2M SLC12A1 H2BC17 TULP1 GPR150
Column: CBIN-45-965.nxml--Unnamed_0
Caption: sequencing analysis of exosomal mRNAs and lncRNAs isolated from Btz‐sensitive and Btz‐resistant groups identified 48**2**  The top 10 upregulated and 10 downregulated mRNAsB2MTMEM240GPR150FFAR1NTN3UMODTULP1SLC12A1SP9SHISA8ERHITIH2HIST1H4EHIST1H2BGHIST1H3FHIST1H2AHHIST1H2BFHIST1H2ALHIST1H2BOHIST1H2BH

Paper: PMC8248034
